Paper: PMC7039129
Source: Rummagene, which extracts columns of genes from supplementary tables. Genes are given as human symbols even where the study used another organism, and not in the table's order.

Column: peerj-08-8603-s002.docx-0-Gene; peerj-08-8603-s004.docx-0-
Caption: five saturated genes and third codon positions, plus 22 tRNAs and two rRNAs (8P12RNA, **Table S2**)  Regression of the pairwise distances of the first and second codon positions of each PCG, all positions of RNA genes and the first, second, first and second, and third codon positions of the concatenated mitochondrial PCGs  Click here for additional data file
Genes (13): MT-ND2, MT-ND4L, MT-ND1, MT-ATP6, MT-ND4, MT-CYB, MT-CO3, MT-ND5, MT-ND6, MT-ND3, MT-CO2, MT-CO1, MT-ATP8
